Paper: PMC9590283
Gene lists read by software from the paper's tables and supplementary files (Rummagene). Names were converted to human gene symbols, whatever the organism studied; row order is not kept.

Column: DataSheet_1.docx-0-mRNA
Caption: the eight lncRNA signatures (Table 1). We summarized eight lncRNA-related differential BM genes (cor>0.4) (**Table S1**)  Click here for additional data file
Genes (20): RECK GPC2 LAMA2 ADAMTS8 FGF9 FBLN5 LAMA4 OGN ADAMTS20 ADAMTS9 ITGA7 DDR2 SPARCL1 PODN SLIT3 SMOC2 ITGA8 ADAM10 FBN2 HMCN2
